Paper: PMC3228317
Source: Rummagene, which extracts columns of genes from supplementary tables. Genes are given as human symbols even where the study used another organism, and not in the table's order.

Column: v1.xml-TABLE_I-Unnamed_0
Genes (8): APP, CD44, NGFR, CDH1, APLP2, NOTCH1, SDC3, APLP1
